Paper: PMC6633907
Gene lists read by software from the paper's tables and supplementary files (Rummagene). Names were converted to human gene symbols, whatever the organism studied; row order is not kept.

Column: v1.xml-Table_1-Unnamed_0
Genes (11): CRIM1, FAU, HTR1E, RPS19, RPS21, RPS23, RPS24, RPS25, RPS26, RPS28, RPS5
